Source: Rummagene, which extracts columns of genes from supplementary tables. Genes are given as human symbols even where the study used another organism, and not in the table's order.

Genes (25): SND1, HSPA1A, CCT5, EHD1, CD81, ATP1A1, YWHAZ, HSPA8, SLC3A2, YWHAE, CDC42, RAB1A, PIK3C2A, CCT8, RANBP2, YWHAQ, HSPA5, GNAI2, CD55, CCT3, GAPDH, TCP1, PRKAR2A, CCT7, VCP
Column: 40139_2016_Article_116.nxml--Cancer_1
Caption: [23, 24, 25••, 26]. For example, proteins involved in endosomal trafficking pathways, such as syntaxin-**1**  Cellular proteins common to viruses and cancer-derived EVsC666-1 [34, 35](NPC)CD81Annexin A2Annexin A6GAPDHRAB1AEHD1PRKAR2AThioredoxinVCPRANBP2CDC42eEF2GNAI2SLC3A2SND1TCP1CCT3CCT5CCT7CCT8ATP1A1HSPA5HSPA8HSP90AB4PHSPA1AYWHAZYWHAQYWHAEClathrin heavy chainPIK3C2ACD55

Paper: PMC7099913
